Paper: PMC10103746
Gene lists read by software from the paper's tables and supplementary files (Rummagene). Names were converted to human gene symbols, whatever the organism studied; row order is not kept.

Column: RA-013-D3RA02133E.nxml--Sirtuin
Caption: be a selective SIRT6 inhibitor with an IC50 value of 2.6 ± 0.3 μM (**Table 2**)  IC50 values of TSA on sirtuinsaSIRT6SIRT1SIRT2SIRT3SIRT5Yeast Sir2Af2Sir2
Genes (5): SIRT1 SIRT2 SIRT3 SIRT5 SIRT6
